Paper: PMC6204976
Gene lists read by software from the paper's tables and supplementary files (Rummagene). Names were converted to human gene symbols, whatever the organism studied; row order is not kept.

Column: jclinpath-2017-204978.nxml--Gene
Caption: seven genes; eight variants were shared in two or more patients (for details, see **table 2**)  List of all captured variants in our cohort with genomic localisation, allele frequencies and risk prediction provided by program MutTastern=40Amyloidogenic variantTTRNon-amyloidogenic variants candidate for functional testsPRNPB2MNon-amyloidogenic variants common in CEU populationFGACST3GSNAPP
Genes (7): APP B2M CST3 FGA GSN PRNP TTR
